Paper: PMC10825686
Gene lists read by software from the paper's tables and supplementary files (Rummagene). Names were converted to human gene symbols, whatever the organism studied; row order is not kept.

Column: main.nxml-Table_1-Variable; main.nxml-Table_2-Attribute
Genes (10): ATP5PF F10 F11 F12 F2 F3 F5 F7 F8 F9
